Paper: PMC2855999
Source: Rummagene, which extracts columns of genes from supplementary tables. Genes are given as human symbols even where the study used another organism, and not in the table's order.

Column: 6605610a.nxml--Unnamed_0
Caption: be overexpressed in the tumour spheroid population, relative to the primary colon cancer sample (**Table 2**)  Overexpressed proteins detected by proteomic analysesCD166BiglycanCD44Cadherin 17CEACAM5CD29CD133
Genes (5): ALCAM, CEACAM5, PROM1, ITGB1, CD44
